Paper: PMC11327287
Source: Rummagene, which extracts columns of genes from supplementary tables. Genes are given as human symbols even where the study used another organism, and not in the table's order.

Column: 41598_2024_69985_MOESM1_ESM.docx-7-Gene
Genes (1035): A4GALT A4GNT AADAC AASDH ABCA1 ABCA3 ABCB1 ABCB11 ABCB4 ABCC1 ABCC11 ABCC2 ABCC3 ABCC4 ABCC5 ABCD1 ABCD2 ABCD3 ABCG2 ABHD12 ABHD5 ABHD6 ABO ACAA1 ACAA2 ACACA ACAD9 ACADL ACADM ACADS ACADSB ACADVL ACAT1 ACE ACE2 ACER1 ACER2 ACER3 ACOT1 ACOT11 ACOT13 ACOT2 ACOT4 ACOT6 ACOT7 ACOT8 ACOX1 ACOX2 ACOX3 ACP2 ACP3 ACP5 ACP6 ACSBG1 ACSBG2 ACSF2 ACSF3 ACSL1 ACSL3 ACSL4 ACSL5 ACSL6 ACSM1 ACSM2A ACSM2B ACSM3 ACSM4 ACSM5 ACY3 ADH1A ADH1B ADH1C ADH4 ADH5 ADH6 ADH7 ADHFE1 AGA AGK AGL AGPAT1 AGPAT2 AGPAT3 AGPAT4 AGPAT5 AGPS AGT AKR1A1 AKR1B1 AKR1B10 AKR1C1 AKR1C2 AKR1C3 AKR1C4 AKR1D1 AKR7A2 ALAS1 ALB ALDH18A1 ALDH1A1 ALDH1A2 ALDH1A3 ALDH1B1 ALDH2 ALDH3A1 ALDH3A2 ALDH3B1 ALDH3B2 ALDH4A1 ALDH5A1 ALDH6A1 ALDH7A1 ALDH9A1 ALDOA ALDOB ALDOC ALG1 ALG10 ALG12 ALG1L2 ALG2 ALG3 ALG5 ALG6 ALG8 ALOX12 ALOX12B ALOX15 ALOX15B ALOX5 AMACR AMT AMY1A AMY1B AMY1C AMY2A AMY2B ANGPTL4 ANKRD1 AOC1 AOC2 AOC3 AOX1 APOA1 APOA2 APOA5 APOB APOC1 APOC3 APOE AQP9 ARSA ARSB ASAH1 ASAH2 ASPG ATP10A ATP11A ATP11C ATP8A1 ATP8B1 ATP8B2 AWAT1 AWAT2 B3GALNT2 B3GALT1 B3GALT2 B3GALT5 B3GAT1 B3GAT2 B3GAT3 B3GLCT B3GNT2 B3GNT3 B3GNT4 B3GNT5 B3GNT6 B3GNT7 B3GNT8 B3GNT9 B4GALNT1 B4GALNT2 B4GALNT3 B4GALNT4 B4GALT1 B4GALT2 B4GALT3 B4GALT4 B4GALT5 B4GALT6 B4GALT7 BAAT BCAP31 BCKDHA BCKDHB BMP1 BSCL2 BSG CARM1 CBR1 CBR3 CBX1 CCN2 CD36 CDIPT CDS1 CDS2 CEL CEPT1 CERK CERS1 CERS2 CERS3 CERS4 CERS5 CERS6 CERT1 CES1 CES2 CES3 CES5A CFTR CH25H CHD9 CHIA CHIT1 CHPF CHPF2 CHPT1 CHST1 CHST10 CHST11 CHST12 CHST13 CHST14 CHST2 CHST3 CHST4 CHST5 CHST6 CHST7 CHST8 CHST9 CHSY1 CHSY3 CIDEA CINP CLC CLCF1 CLPS CLTRN CMA1 CNDP1 CNDP2 CNP COQ2 COQ3 COQ5 COQ6 COQ7 CPA1 CPA2 CPA5 CPA6 CPT1A CPT1B CPT1C CPT2 CRAT CREBBP CRLS1 CROT CSGALNACT1 CSGALNACT2 CTH CTSA CTSB CTSC CTSD CTSE CTSF CTSG CTSH CTSK CTSL CTSO CTSS CTSV CTSW CTSZ CYB5D1 CYP11B2 CYP19A1 CYP1A1 CYP1A2 CYP1B1 CYP21A2 CYP24A1 CYP26A1 CYP26B1 CYP27A1 CYP27B1 CYP2A13 CYP2A6 CYP2A7 CYP2B6 CYP2C18 CYP2C19 CYP2C8 CYP2C9 CYP2D6 CYP2F1 CYP2J2 CYP2S1 CYP2U1 CYP39A1 CYP3A4 CYP3A43 CYP3A5 CYP3A7 CYP4A11 CYP4B1 CYP4F11 CYP4F12 CYP4F2 CYP4F22 CYP4F3 CYP4F8 CYP4V2 CYP4X1 CYP4Z1 CYP51A1 CYP7A1 CYP7B1 CYP8B1 DAD1 DAGLA DAGLB DBI DDOST DECR1 DECR2 DEGS1 DEGS2 DGAT1 DGAT2 DGKA DGKB DGKD DGKE DGKG DGKH DGKI DGKQ DGKZ DHDH DHRS4 DIO1 DIO2 DIO3 DLD DOLPP1 DPAGT1 DPEP1 DPEP2 DPEP3 DPM1 DPM2 DPM3 DUSP9 ECH1 ECHS1 ECI1 ECI2 EHHADH ELOVL1 ELOVL2 ELOVL3 ELOVL4 ELOVL5 ELOVL6 ELOVL7 ENGASE ENPP7 EPHX1 EPHX2 EPX ETFA ETFB ETFDH EXT1 EXT2 EXTL1 EXTL2 EXTL3 F2 FAAH FABP1 FABP12 FABP2 FABP3 FABP4 FABP5 FABP6 FABP7 FABP9 FADS1 FADS2 FADS3 FAM20B FAS FASN FAXDC2 FDFT1 FDPS FGGY FHL2 FITM1 FITM2 FN3K FN3KRP FPGS FUCA1 FUCA2 FUT1 FUT2 FUT3 FUT4 FUT5 FUT6 FUT7 FUT9 G0S2 GAL3ST1 GAL3ST2 GAL3ST3 GAL3ST4 GALC GALNS GALNT1 GALNT10 GALNT11 GALNT12 GALNT13 GALNT14 GALNT15 GALNT2 GALNT3 GALNT4 GALNT5 GALNT6 GALNT7 GALNT8 GALNT9 GALNTL5 GBA1 GBA2 GBE1 GBGT1 GCNT1 GCNT3 GCNT4 GCNT7 GCSH GGH GGPS1 GGT1 GGT5 GGT6 GGT7 GGTLC1 GGTLC2 GLA GLB1 GLCE GLDC GLIPR1 GLO1 GLT6D1 GLT8D1 GLT8D2 GLYAT GM2A GNPAT GNS GPAA1 GPAM GPAT2 GPAT3 GPAT4 GPCPD1 GPD1 GPIHBP1 GPLD1 GPT GPT2 GPX1 GPX2 GPX3 GPX4 GPX5 GPX6 GPX7 GPX8 GRHL1 GRHPR GSTA1 GSTA2 GSTA3 GSTA4 GSTA5 GSTK1 GSTM1 GSTM2 GSTM3 GSTM4 GSTM5 GSTO1 GSTO2 GSTP1 GSTT1 GSTT2 GSTZ1 GUSB GYG1 GYG2 GYS1 GYS2 HACD1 HACD2 HACD3 HACD4 HACL1 HADH HADHA HADHB HCST HDAC3 HELZ2 HEXA HEXB HEXD HIGD2A HIRIP3 HLCS HMGCR HMGCS1 HMGCS2 HPGD HS2ST1 HS3ST1 HS3ST2 HS3ST3A1 HS3ST3B1 HS3ST4 HS3ST5 HS3ST6 HS6ST1 HS6ST2 HS6ST3 HSD17B10 HSD17B12 HSD17B4 HSD17B7 HSD3B1 HSD3B2 HSD3B7 HSPG2 HYAL3 IDH3G IDS IDUA JMJD7-PLA2G4B KHK KL L1CAM LAP3 LBR LCAT LCLAT1 LDHA LDHAL6A LDHAL6B LDHB LDHC LDHD LDLR LGALS13 LGMN LIPA LIPC LIPE LIPF LIPG LIPT1 LIPT2 LOC102724197 LOXL2 LPCAT1 LPCAT2 LPCAT3 LPCAT4 LPIN1 LPIN2 LPIN3 LPL LPO LRAT LYPLA1 LYPLA2 LYZL1 MACROD1 MACROD2 MAN1A1 MAN1A2 MAN1B1 MAN1C1 MAN2A1 MAN2A2 MAN2B1 MAN2C1 MANBA MANSC1 MAOA MAOB MBOAT1 MBOAT2 MCCC1 MCCC2 ME1 MED1 MGAM MGAT1 MGAT2 MGAT4A MGAT4B MGAT4D MGAT5 MGAT5B MGLL MGST1 MGST2 MGST3 MOGAT1 MOGAT2 MOGAT3 MOGS MPO MSMO1 MTTP MYO5B NAA10 NAAA NAGA NAGLU NAGS NANS NAPSA NCOA1 NCOA2 NCOA3 NCOA6 NCOR1 NCOR2 NDST1 NDST2 NDST3 NDST4 NEU1 NEU2 NEU3 NEU4 NLN NOL9 NPAS2 NQO1 NR1D1 NSDHL NTAN1 NTAQ1 OARD1 OGT OLAH OXSM PAPSS1 PAPSS2 PCBD1 PCBD2 PCYOX1 PDIA2 PDK4 PDZD4 PEMT PEPD PEX11A PGAP1 PGS1 PHYH PI4K2A PI4KA PI4KB PIGA PIGB PIGC PIGF PIGG PIGH PIGK PIGM PIGN PIGO PIGP PIGQ PIGS PIGT PIGU PIGV PIGW PIGX PIGY PIGZ PIK3C2A PIK3C2B PIK3C2G PIK3C3 PIK3CA PIK3CB PIK3CD PIK3CG PIK3R1 PIK3R2 PIK3R3 PIK3R5 PIP4K2A PIP4K2B PIP4K2C PIP5K1A PIP5K1B PIP5K1C PIP5KL1 PIPOX PISD PLA2G10 PLA2G12A PLA2G12B PLA2G15 PLA2G1B PLA2G2A PLA2G2C PLA2G2D PLA2G2E PLA2G2F PLA2G3 PLA2G4A PLA2G4B PLA2G4C PLA2G4D PLA2G4E PLA2G4F PLA2G5 PLA2G6 PLAAT3 PLB1 PLCB1 PLCB2 PLCB3 PLCB4 PLCD1 PLCD3 PLCD4 PLCE1 PLCG1 PLCG2 PLCH1 PLCH2 PLCL1 PLCL2 PLCXD2 PLCZ1 PLD1 PLD2 PLD3 PLD4 PLD6 PLG PLIN1 PLIN2 PLIN3 PLIN4 PLPP1 PLPP2 PLPP3 PLPP4 PLPP5 PLPPR2 PLPPR3 PLPPR4 PLTP PLXNB3 PNCK PNLIP PNLIPRP1 PNLIPRP2 PNLIPRP3 PNPLA2 PNPLA3 PNPLA4 PNPLA6 PNPLA7 PNPLA8 POFUT3 POFUT4 POGLUT1 POMGNT1 PON3 PPARA PPP1CA PPP1CB PPP1CC PRDX6 PREP PRKACA PRKACB PRKACG PSAP PTDSS1 PTDSS2 PTEN PTGES3 PTGR1 PTGR3 PTGS1 PTGS2 PTPMT1 PYGB PYGL PYGM PYURF QTGAL RALBP1 RBP1 RBP2 RBP4 RDH5 RGL1 RORA RPE65 RPL14 RPN1 RPN2 RXRA SCARB1 SCD SCD5 SCLY SCP2 SDC1 SEC11A SEC11C SELENOI SERPINA1 SERPINA3 SGMS1 SGMS2 SGSH SI SIAE SIN3A SIN3B SIRT1 SIRT2 SIRT3 SIRT5 SIRT6 SIRT7 SLC10A1 SLC10A2 SLC12A1 SLC12A2 SLC12A3 SLC12A4 SLC12A5 SLC12A6 SLC12A7 SLC13A1 SLC15A1 SLC15A2 SLC16A1 SLC16A3 SLC16A7 SLC16A8 SLC1A5 SLC22A1 SLC22A10 SLC22A12 SLC22A2 SLC22A4 SLC22A5 SLC22A6 SLC22A7 SLC22A8 SLC22A9 SLC25A20 SLC25A29 SLC26A2 SLC26A4 SLC26A6 SLC26A7 SLC26A8 SLC26A9 SLC27A1 SLC27A2 SLC27A3 SLC27A4 SLC27A5 SLC27A6 SLC29A4 SLC31A1 SLC33A1 SLC3A1 SLC3A2 SLC41A1 SLC41A2 SLC4A1 SLC4A10 SLC4A2 SLC4A3 SLC4A8 SLC4A9 SLC51A SLC51B SLC5A7 SLC5A8 SLC6A1 SLC6A11 SLC6A12 SLC6A13 SLC6A14 SLC6A18 SLC6A20 SLC6A5 SLC6A6 SLC6A7 SLC6A8 SLC6A9 SLC7A9 SLCO1A2 SLCO1B1 SLCO1B3 SLCO2A1 SLCO2B1 SMARCD3 SMPD1 SMPD2 SMPD3 SMPD4 SOAT1 SOAT2 SPCS1 SPCS2 SPCS3 SPHK1 SREBF1 SRPK3 SSR4 ST3GAL1 ST3GAL2 ST3GAL3 ST3GAL4 ST3GAL5 ST3GAL6 ST6GALNAC2 ST8SIA1 ST8SIA5 STS STT3A STT3B SULT1A1 SULT1A2 SULT1A3 SULT1B1 SULT1C2 SULT1C4 SULT2A1 SULT2B1 SULT4A1 TBCB TBL1X TBL1XR1 TECR TECRL TGS1 TIAM2 TM7SF2 TNFRSF21 TPO TPP1 TPSAB1 TPSB2 TPSD1 TPTE2 TRHDE TRIB3 TXNRD1 TXNRD2 TXNRD3 TYR UCP1 UEVLD UGCG UGGT1 UGGT2 UGT1A1 UGT1A10 UGT1A3 UGT1A4 UGT1A5 UGT1A6 UGT1A7 UGT1A8 UGT1A9 UGT2A1 UGT2A3 UGT2B10 UGT2B11 UGT2B15 UGT2B17 UGT2B28 UGT2B4 UGT2B7 UGT3A1 UGT3A2 UGT8 UST XDH
